Source: Rummagene, which extracts columns of genes from supplementary tables. Genes are given as human symbols even where the study used another organism, and not in the table's order.

Genes (31): ABI1, ACOT9, ACSL4, ARFRP1, ASS1, CAPZA1, CIAO3, CLBA1, CLIP1, ENTR1, FAM234A, GOLM2, KIAA0232, MAD2L2, MALT1, MAPK1, MEGF9, NDUFA7, NRBF2, NUTF2, P3H1, PALM, PCSK4, POLK, PPP1R14B, PTPRC, RECQL, SRM, ST8SIA4, UBE2S, ZNF267
Column: FEB4-10-2666.nxml--Gene_names
Caption: had a negative interaction with TRMT2A. In LUSC, AFTPH expression was positively associated with USP**3**  Correlation analysis between AFTPH and related genes and markers in BRCA and DLBC (LinkedOmics)PearsonST8SIA4ASS1ARFRP1CASC4KIAA0232NUTF2C14orf79SRMNRBF2MALT1RECQLLEPRE1ZNF267UBE2SCAPZA1POLKNARFLACOT9PTPRCPALMMAPK1PPP1R14BITFG3NDUFA7ACSL4MEGF9PCSK4ABI1CLIP1SDCCAG3MAD2L2

Paper: PMC7714068
